Paper: PMC8047414
Gene lists read by software from the paper's tables and supplementary files (Rummagene). Names were converted to human gene symbols, whatever the organism studied; row order is not kept.

Column: Table_1.docx-0-Unnamed_2
Caption: Bio-Rad (12007283). Cytokines were measured according to manufacturer’s instructions. Data are provided in the **Supplementary Material**  Click here for additional data file
Genes (25): CCL2 CCL27 CCL5 CCL7 CXCL10 CXCL9 HGF IL10 IL13 IL15 IL17A IL18 IL1RN IL2 IL3 IL4 IL5 IL6 IL7 IL9 KITLG LIF MIF TNF TNFSF10
